Source: Rummagene, which extracts columns of genes from supplementary tables. Genes are given as human symbols even where the study used another organism, and not in the table's order.

Genes (10): BATF, CX3CR1, FGFBP2, GZMB, GZMH, IRF1, KLF4, MYC, NFKB1, SATB1
Column: ACEL-18-e12960-s005.docx-0-Gene
Caption: genes of MYC, BATF and SATB1 and all of the three transcription factors (Table **S4**)  Click here for additional data file

Genes (10): CX3CR1, FGFBP2, GZMB, GZMH, NKG7, NUAK1, OSBPL5, PRSS23, SYT11, TGFBR3
Column: ACEL-18-e12960.nxml--Symbol
Caption: Among the 23**1**  The top 10 genes with the highest age‐associated z scores among the aging signature genesGZMHFGFBP2SYT11NUAK1TGFBR3NKG7GZMBCX3CR1PRSS23OSBPL5

Genes (659): ABCC3, ABHD17C, ABI3, ABLIM1, ABTB3, ACAA2, ACACB, ACOT7, ACTA2, ACTR2, ADAM19, ADAP1, ADAT1, ADGRG5, AGTPBP1, AIF1, AKR1C3, ALG3, ALKBH7, ALOX5AP, AMY2A, ANKRD9, ANO9, ANXA2, ANXA5, AOAH, AP1S2, APH1A, APLP2, APMAP, APOBEC3G, APOBEC3H, APRT, AQP10, AQP3, ARGLU1, ARHGEF4, ARK2C, ARMCX2, ARPC2, ARSD, ASCL2, ASGR1, ATF7IP2, ATOSB, ATP8B4, ATP9A, AUP1, AXIN2, B3GAT1, B4GALT1, BAG3, BASP1, BATF, BCL11B, BEX2, BEX4, BIRC3, BLK, BLOC1S1, BLVRA, BMF, BNIP3, BTK, C1orf21, CACNA1I, CAMTA1, CAPN12, CARMIL2, CASP3, CASZ1, CBLL1, CBR3, CCL4L2, CCR6, CCR7, CD14, CD160, CD1C, CD1D, CD244, CD248, CD300A, CD40LG, CD59, CD68, CD69, CD79B, CD81, CD82, CD86, CD93, CDC14A, CDC20, CDC45, CDCA5, CDCA7, CDH2, CDH23, CDK2AP1, CDKN1A, CDT1, CEBPD, CEP55, CERK, CES1, CFAP68, CFH, CHCHD10, CHI3L2, CHMP7, CHN2, CHST12, CISH, CITED4, CKAP4, CKS2, CLDND1, CLDND2, CLEC1B, CLIC3, CLIC4, CLYBL, CNST, CNTNAP1, COL5A1, COLQ, COPG1, CORO1C, CORO7, CPVL, CRIP2, CSF1R, CSF3R, CSRNP1, CST3, CST7, CTSA, CTSC, CTTN, CX3CR1, CXCR6, CYB561, CYBC1, CYLD, DAB2, DBN1, DENND1B, DHRS3, DLL1, DMAC1, DNHD1, DNMT3A, DOCK9, DPEP2, DPH5, DPP4, DPYSL2, DUSP1, DUSP16, DUSP6, E2F2, EDEM2, EEF1AKMT3, EEF1G, EFHD2, ELAPOR1, ELF4, ELOVL4, ENC1, ENPP4, EPDR1, EPHA1, EPHX2, ERBB2, ERH, ERN1, EVA1C, F13A1, F2R, FAM171A1, FAM241B, FASLG, FASTKD4, FBXL16, FBXO6, FCER1A, FCGR2A, FCMR, FCRL6, FEN1, FGD2, FGF9, FGFBP2, FGFRL1, FGL2, FGR, FHL2, FKBP11, FLNB, FLT3LG, FOXK1, FOXO4, G6PD, GAB3, GALC, GARRE1, GAS7, GATA3, GBP5, GCHFR, GDI1, GFI1, GFOD1, GIMAP5, GINS2, GLTP, GMPPA, GNG11, GNG7, GNL3, GNLY, GP9, GPRIN3, GPSM1, GRAMD1A, GRAP, GRN, GSTK1, GZMA, GZMB, GZMH, GZMM, HABP4, HAPLN3, HCK, HES6, HKDC1, HLA-DMA, HLA-DMB, HLA-DPA1, HLA-DPB1, HLA-DQA1, HLA-DQB1, HLA-DRA, HLA-DRB3, HLA-DRB4, HOOK1, HOPX, HOXC4, HPCAL4, HSP90AB1, HSPA1A, HSPA6, IDH2, IFI16, IFI27L2, IFI30, IFI44L, IFNG, IFNLR1, IGFBP4, IL11RA, IL18R1, IL18RAP, IL23A, IL2RB, IL2RG, IMPDH2, INF2, IRF1, IRF4, IRS2, ITGA6, ITGAL, ITGAM, ITGAX, ITK, ITM2A, ITM2C, ITPKA, JAKMIP2, JAML, JAZF1, KCNIP3, KIAA1671, KIF19, KIF5C, KIFC1, KIR2DL1, KIR2DL3, KIR2DL4, KIR2DS5, KIR3DL1, KIR3DL2, KIR3DL3, KLF4, KLHL6, KLRB1, KLRC2, KLRD1, KNTC1, KRT1, KRT72, KRT73, LAP3, LAPTM5, LDHB, LDLR, LDLRAP1, LDOC1, LEPROTL1, LGALS1, LGALS3BP, LILRA2, LILRB1, LILRB2, LIMS1, LITAF, LMO2, LMTK3, LPCAT4, LRCH4, LRIG1, LRRC25, LSR, LTA, LTB, LTBP3, LTK, LYN, LYST, MAN1C1, MAP1LC3A, MAP3K8, MAPK1, MARCKS, MATN2, MB21D2, MCF2L, MCM2, MCM4, MCM6, ME1, MEGF6, METRNL, METTL1, MFGE8, MGST2, MIDN, MKNK1, MMP23B, MOB3C, MOSPD3, MPRIP, MRPL33, MS4A6A, MSC, MT1E, MTM1, MTMR11, MTSS1, MTURN, MXRA7, MYC, MYO1G, MYOM2, NBL1, NCOA7, NCR3, NECTIN3, NELL2, NEO1, NFE2, NFIL3, NFIX, NFKB1, NFKBIA, NIP7, NKG7, NLGN2, NME8, NMT2, NMUR1, NOSIP, NOTCH1, NR3C2, NRGN, NRIP1, NRIP3, NRROS, NT5E, NTN4, NTRK1, NUAK1, NUSAP1, OASL, ODF2L, OSBPL5, OSCAR, OSM, OSTF1, P4HTM, PADI4, PAG1, PALLD, PAQR4, PARVB, PBX4, PCLAF, PCNA, PCNX1, PDE5A, PDGFRB, PDLIM1, PEA15, PGGHG, PHACTR2, PHGDH, PHLDA1, PHRF1, PI16, PIK3AP1, PIK3CD, PIK3IP1, PIM2, PIM3, PLAAT3, PLAAT4, PLCD1, PLCG1, PLCG2, PLEC, PLEK, PLEKHA7, PLEKHF1, PLEKHG4, PLOD1, PLP2, PLXNB2, PODN, PPBP, PPP1R3E, PPP1R3F, PPP2R2B, PPP2R5C, PPP2R5D, PRF1, PRKCA, PRKCD, PROK2, PRR5, PRSS23, PSAP, PSMB10, PSMB6, PTCRA, PTGDR2, PTGER2, PTGS1, PTP4A2, PTPN12, PTPRCAP, PTS, PYCARD, QPRT, RAB11FIP5, RAB31, RAB32, RAB3GAP1, RAB43, RAB5IF, RABGAP1L, RAP1GAP2, RAPGEF6, RASSF1, RBBP8, RCBTB2, RDH10, RETREG1, RFTN1, RGCC, RGL2, RGPD1, RGS1, RGS18, RHOB, RHPN1, RNF144A, RNF157, RORC, RPL13, RPL14, RPL22, RPL9, RPLP1, RPS5, RPS6KA4, RPS6KA5, RPS9, RRAGD, RTN1, RUNX2, S100A8, S100A9, S1PR5, SATB1, SCO2, SELL, SEMA4A, SERINC5, SERPINA1, SERTAD1, SERTAD3, SESN1, SGSH, SGSM1, SGSM2, SH2D1A, SH2D3A, SH3TC1, SH3YL1, SIGLEC14, SINHCAF, SIPA1L2, SIRPA, SKAP2, SLAMF1, SLAMF7, SLC15A3, SLC15A4, SLC1A7, SLC22A17, SLC25A20, SLC27A3, SLC2A1, SLC2A8, SLC75A1, SLC7A6, SLC7A7, SLC8B1, SLCO4C1, SLTM, SMAD7, SOAT2, SOCS3, SORBS3, SORL1, SOX8, SPINT2, SPON1, SPON2, SPPL2A, SPRED1, SRGN, SRPRA, ST13, ST3GAL1, STARD3NL, STK39, STMN3, STUB1, STX11, STX6, SULF2, SUN1, SUSD1, SUSD3, SVIL, SYNJ2BP, SYT11, SYTL3, TARP, TBC1D4, TBCD, TCEA2, TCEA3, TCEAL3, TERF2IP, TESC, TESPA1, TFAM, TGFBI, TGFBR3, TGIF1, TIGIT, TIMP1, TJP3, TK1, TLE1, TMEM119, TMEM123, TMEM158, TMEM200A, TMEM204, TMEM222, TMEM63A, TNFAIP3, TNFRSF10A, TNFRSF1B, TNFRSF25, TNFRSF4, TNFRSF9, TNFSF10, TOB1, TOGARAM2, TOP2A, TPM2, TPST2, TRABD2A, TRADD, TRAF3IP2, TRAT1, TRIB1, TRIM8, TRIR, TSPAN18, TSPAN9, TSPOAP1, TST, TUBA1A, TUBA1B, TUBB1, TXK, TYMS, TYROBP, UBALD2, UBASH3A, UBE2A, UBE2E3, UBE2F, UHRF1, USB1, VAC14, VCAM1, VCAN, VCL, VIPR1, VNN2, VSIG1, WDR86, WEE1, XBP1, YPEL3, ZBTB16, ZC3HAV1, ZCCHC14, ZEB2, ZFP36L1, ZFP36L2, ZMIZ1, ZNF101, ZNF154, ZNF395, ZNF467, ZNF573, ZNF609, ZNF629, ZSCAN18
Column: ACEL-18-e12960-s002.xlsx-Supplementary_Table_1-Unnamed_1
Caption: EM CD8+ T cells by performing global gene expression analysis (Figure 1a and Table **S1**)  Click here for additional data file

Genes (222): ABCC3, ABI3, ABLIM1, ABTB3, ACAA2, ACTA2, ADGRG5, AKR1C3, ANXA2, ANXA5, AOAH, APLP2, APMAP, APOBEC3G, APOBEC3H, APRT, ARMCX2, ASCL2, ATF7IP2, ATOSB, AXIN2, B3GAT1, BAG3, BATF, BCL11B, BEX2, BLK, BLOC1S1, BNIP3, C1orf21, CBLL1, CCR6, CCR7, CD244, CD248, CD79B, CD86, CDKN1A, CFAP68, CHCHD10, CHMP7, CLDND2, COLQ, CSF1R, CST7, CTSC, CX3CR1, CXCR6, DMAC1, DNMT3A, DPH5, DPP4, DPYSL2, E2F2, EFHD2, ELF4, ELOVL4, ENPP4, EPHA1, EPHX2, ERBB2, F13A1, F2R, FAM241B, FASLG, FASTKD4, FBXO6, FCMR, FCRL6, FGF9, FGFBP2, FGL2, FGR, FKBP11, FLNB, FLT3LG, GAB3, GARRE1, GAS7, GFI1, GIMAP5, GNG7, GNL3, GNLY, GRAP, GZMA, GZMB, GZMH, HAPLN3, HOOK1, HSP90AB1, HSPA6, IFI30, IFNG, IMPDH2, IRF1, ITGA6, ITGAL, ITGAM, ITK, ITM2C, KIF5C, KLF4, KLHL6, KLRB1, KLRD1, LDHB, LDLRAP1, LEPROTL1, LGALS1, LGALS3BP, LILRB1, LTA, LTB, LTBP3, MAN1C1, MAPK1, MATN2, METRNL, METTL1, MFGE8, MS4A6A, MSC, MT1E, MTSS1, MXRA7, MYC, NELL2, NFKB1, NKG7, NME8, NMT2, NMUR1, NOSIP, NRIP1, NRROS, NT5E, NUAK1, OASL, OSBPL5, PADI4, PAG1, PALLD, PAQR4, PDGFRB, PIK3IP1, PLAAT3, PLAAT4, PLCG1, PLEK, PLEKHF1, PLOD1, PPP1R3E, PPP2R2B, PPP2R5C, PRF1, PRKCA, PRSS23, PTP4A2, RAB11FIP5, RAB31, RAP1GAP2, RAPGEF6, RASSF1, RETREG1, RGCC, RNF144A, RORC, RPL13, RPL22, S100A8, S1PR5, SATB1, SERINC5, SESN1, SH2D3A, SH3YL1, SLAMF7, SLC1A7, SLC25A20, SLC27A3, SLC75A1, SLC7A6, SLC7A7, SLC8B1, SLCO4C1, SMAD7, SOX8, SPON1, SPON2, SPPL2A, STARD3NL, STX11, STX6, SUSD1, SUSD3, SYT11, TBC1D4, TCEA2, TCEA3, TESPA1, TGFBR3, TIGIT, TMEM123, TMEM204, TNFRSF1B, TNFRSF25, TPM2, TRAF3IP2, TRAT1, TRIB1, TXK, UBASH3A, UBE2F, VCAN, VCL, VIPR1, ZEB2, ZNF101, ZNF154, ZNF573, ZSCAN18
Column: ACEL-18-e12960-s003.xlsx-Supplementary_Table_S2-Unnamed_1
Caption: referred to as the aging signature genes of IL‐7Rαlow EM CD8+ T cells (Table **S2**)  Click here for additional data file

Genes (97): ABI3, ACAA2, AKR1C3, ANXA2, ANXA5, AOAH, APOBEC3G, AXIN2, BAG3, BATF, BCL11B, BEX2, BLK, BNIP3, CBLL1, CCR6, CCR7, CD244, CD248, CD79B, CD86, CDKN1A, CSF1R, CTSC, CX3CR1, DNMT3A, DPP4, E2F2, EPHA1, ERBB2, F2R, FASLG, FCMR, FGR, FLT3LG, GAB3, GFI1, GNLY, GZMA, GZMB, HSP90AB1, IFNG, IRF1, ITGA6, ITGAL, ITGAM, ITK, ITM2C, KLF4, KLHL6, LGALS1, LILRB1, LTA, LTB, LTBP3, MAPK1, MATN2, METRNL, MYC, NFKB1, NRROS, NT5E, NUAK1, OASL, PAG1, PALLD, PDGFRB, PLCG1, PLEK, PLEKHF1, PPP2R2B, PPP2R5C, PRF1, PRKCA, RGCC, S100A8, SATB1, SERINC5, SESN1, SLAMF7, SLC7A6, SLC7A7, SMAD7, SOX8, SPON2, SYT11, TGFBR3, TMEM123, TNFRSF1B, TNFRSF25, TRAF3IP2, TRAT1, TRIB1, TXK, UBASH3A, VCL, ZEB2
Column: ACEL-18-e12960-s004.xlsx-Supplementary_Table_S3-Symbol
Caption: Click here for additional data file

Paper: PMC6612637
